Paper: PMC3051904 (part 2 of 2)
Source: Rummagene, which extracts columns of genes from supplementary tables. Genes are given as human symbols even where the study used another organism, and not in the table's order.

Column: 1752-0509-5-35-S2.XLS-Dataset-Unnamed_3
Genes (1706): ARHGAP22 NLRP1 EPO RPS7 SLITRK1 SERP2 SFMBT2 KCNQ3 TMEM174 ARX CDH8 SERPIND1 DNAAF1 OTX1 PTGR3 ZWINT PSEN1 ARMCX1 ST6GALNAC2 SPON2 AXIN2 ST6GAL1 CORO1A BNIP3 ADSS1 TFAP2D PFKFB2 GAS6 PKHD1 VAX1 IL17D TMEM121 SERP1 SIM1 LRRC37A3 SLC35D3 FBXO8 FASTKD4 GPR12 WDR36 CDR2 TGFBI BBS5 BHLHE22 LRRTM1 TBC1D16 CCDC167 OBI1 MCM9 TMEM132D RTN4IP1 TCF7L1 TSPYL5 GRHL1 RTL4 TBX3 JAKMIP1 PPP6R3 BMP6 MTERF1 PLAC1 H3-3B ZNF680 MFNG MTPAP FAM20B MBL2 PLEC ZFPM1 WNT5A CUL1 CTAGE1 GABRR1 HOXC13 WNT5B TRPM2 CD8A DLX6 TRPC4 SMAD2 KIRREL2 PARP14 H2AC25 HOXC4 SLC24A4 DNAH9 DIRAS1 ZNF536 CAB39 KCNK3 HOXD11 TBCD PDF SQLE ADGRB1 TLCD3A DOK5 SPTLC3 USP29 POTEB SLIT3 RGS6 SLC23A2 GNG7 IGSF21 PTP4A1 ANKRD46 NEFL SLC19A1 GRM7 SPAG4 BUD13 ZIK1 FOSB PLXDC1 ILF3 CBFA2T3 ZNF804A CERS4 FBXL18 ESR1 EXT1 RBM28 GJA3 ST8SIA2 DGUOK ALDH7A1 GSE1 SSX2IP FAM234A MTNR1B LRRC3B CLDN1 IL18 NTNG1 TCERG1L SLC29A4 COL5A1 RNF166 FXYD1 CPN1 ITGA8 USP44 DLGAP1 KDELR2 CADM1 SOX21 PCDH8 ZFAT POLG RGS20 NHSL3 RSPO4 ZNF213 DMRTA1 DLX2 EYA1 FOXB2 CDC20 IRS1 ADGRD1 CLCF1 FEV HEPN1 NKX3-2 NRG3 TBCA SP4 ZFAND2A TMEFF2 CXXC5 MED17 ULBP1 GOLGA3 REXO1 CACNA1E KLF16 ADAMTS5 TRPS1 ZNF347 MINAR1 ICAM5 GREM2 FAH ACTR3B DBNDD1 SRCIN1 HDDC2 PLD5 FEZF2 SLC30A3 OGFRL1 SCRIB PTGER1 NR2E1 SORCS1 NQO1 TPPP PIK3R1 RNF40 FAM43A GALNT17 CHST1 ORAI1 GRM3 NELL1 KCTD15 DLX4 CHRNA5 DLX1 ANP32B SWAP70 TPSD1 PPIC TMEM74B ESRRG NTNG2 TMEM106B TNNT3 WNT2 TMEM62 CNTN6 CNNM3 CPXM1 MLLT6 TBC1D2B TRIM62 TAFA5 NSUN2 LMX1A QKI FGF12 RBM38 EIF2AK3 MKX ALOX5 TET1 ENOX1 RAB6B CDH9 ALLC GNAS LHX1 SEMA6B GRIK1 ELFN2 CABLES1 LIG4 CDK14 PDHA1 SLC7A7 PER1 RNF152 KCNRG ICMT ADCY4 ANO2 PTPRE GALR1 NKX2-5 BMP2 RHPN1 NTN1 RUVBL1 IRAK3 ZNF605 HDGFL3 CACNG3 DGKI RNF180 SMAD5 TFAP2B ABCC8 HOXB13 RP1L1 MAST1 ADAM22 PABPC3 RAE1 BCOR TCF3 AKAP12 B3GNT6 DSE CYSTM1 HELZ2 HS6ST1 GSDMC TMEM255A CYYR1 GRM6 SNX9 ENPP2 FBXL7 NDUFA12 TSHZ3 HSP90AA1 NKX6-1 CEP55 NARS2 NRN1 GSX2 SHB ELMOD1 WFDC2 EPHB3 TCF4 DUSP5 LANCL2 GDPD5 EPHB1 S1PR4 PITX1 ENC1 CHST2 FSCB SLC6A15 RNF175 CLN5 ASTN2 TUB ACAT1 KCNJ12 TBC1D32 PDGFD SLC16A6 KLF15 KLHDC8A MAP1LC3B MKI67 CA5B DDX11 CDK6 ZBTB32 CDKN1B PCDH17 ZDHHC15 SYNPO PSMG3 TRIB1 ATP1B2 TRPC3 PRPS1L1 SNX8 OLFM1 ATP8B3 ACTRT2 ZNF467 RHCG NXN USP9Y PITX2 TLX3 CYRIA NCK2 NPAS4 ADA2 ELMO1 ERBB4 TBX22 OR56A3 AKAP11 TIMM10B ACR RBM3 DACT2 TAF1L SPIB SCN4B SLC6A3 GREM1 TSNARE1 ASIC2 NRP2 RNF17 TLE4 FOXD2 ZNF169 RPL6 SI PGAP1 PIM2 MASP2 PYDC1 ADGRA1 LMO3 KCND2 GDF6 PNLIPRP1 NFIC RHOBTB2 CDH22 SYNGR3 MSX1 SLC2A13 HPCA INSM1 ANK1 CELF2 NTSR1 SST GUCA2B DDX53 VAV3 SLC12A7 MEF2C NFATC1 PRDM1 RASSF2 ADAMTSL3 SNURF LBX1 LRR1 CNPY3 FMR1NB FAM156A RIOK1 EDNRB SPAG6 CSNK1G3 CFL1 GBE1 H2BC26 EPHA7 TMEM47 EGFR GPR50 KIF3C TFPI2 CYTH2 POU3F4 LPCAT1 ZSCAN25 ARHGEF9 RYR1 WT1 DSCAM GLUD2 PLEKHO1 SNAI2 SPSB4 DPP10 PTPRO COL14A1 MAPT PAK5 ADARB2 VAX2 NECTIN1 GOLGA8B STK32C SP8 PPP1R14C ADCY3 SALL3 VGLL2 VOPP1 NR4A2 TRAF3 GRIN2D GJD2 NALCN DGKG KIFC3 EHMT2 PABPC1 HELT RGS10 TSPAN5 NALF2 ZPBP2 MRPL39 COLGALT2 FBXO31 JPH3 TPM4 GAB4 LHX2 ZNF790 ADAM28 TBX20 ALG5 SYPL1 MAPK1 TRPC5 ERC2 IGDCC3 MAL RTN1 TTC7B LHX6 CHRDL2 SIX1 HCN1 LYL1 ST6GALNAC4 GIT2 JAG1 INSIG2 IRX3 CYP2E1 POU4F3 CDCA3 NLGN1 TEF PROX1 SMAD3 FAM20C TBX15 YTHDC2 PCDHGC5 ZNF710 TENM1 WNK2 TMEM132B EBF3 COLEC11 NAV2 HMGA2 AMER2 PDSS1 DPPA4 SCD GRIK5 TRABD CBR4 P2RY1 IRX1 REEP3 LHX9 KIF1A IL1RAPL2 RASGRP2 CSPP1 RAB3C DBNL BUB3 GLI3 PPP6R1 CFAP61 RORB CHST8 SRSF8 ECHDC3 WBP2 FRMPD4 NKX2-3 WNT1 FAF1 SLC24A2 NAT14 NCAM1 RASA3 DCHS2 HECW1 GJE1 MCF2L POLD3 SLC12A9 LMO1 PRKG2 ACVR2A CORO1C MAT2B ANOS1 MAB21L1 NUP210 MAFB ZNFX1 ZBTB14 PIK3C3 TFAP2A FOXC1 C1QL3 STARD4 OCA2 PLEKHA3 MYH7B ZNF248 SERINC5 SOX5 SMARCA2 SOX9 MAL2 KCNK4 CNRIP1 DTX3 TMEM176A DLGAP2 ARRB1 C1orf159 ARPP21 RCN1 UNC5C PAX1 EPS15L1 CRMP1 KDM2B EFCAB11 CEMIP PRMT2 PPP1R26 DCHS1 SENP8 PAOX SAFB2 TIGD3 SLC12A5 PTGDR ZNF331 SPIRE2 AHDC1 TECRL WDR86 EBF1 SLC1A4 HSPA12B RBM19 ZNF354C USP17L2 EPHB6 NPAS2 DUSP6 EMX1 CDC42BPB SPAG8 CALCOCO1 FOXL2 HS3ST3B1 EID2B MCTP2 PLCH2 TSHZ2 SORCS2 ELAVL2 EPHA4 IRS2 GGT6 TRIM31 LHX8 MRPL36 SF3B1 MYBPC2 LBP VSX1 MAT1A CLDN11 SEC23IP TBR1 LGI3 SAPCD2 UFC1 THBS2 SLITRK5 GABRA5 KCNN2 B3GNT7 INTS10 PDE4D NKX2-2 NEUROD1 HOXB3 HRK EPHA8 ARK2C EBF2 KCNJ6 OR4N4 MET PRIMA1 PRDM10 SPACA7 SYCP2L RSPO2 LAT ZNF662 SOX14 LDOC1 HOMER2 PRPF6 AHRR PRKAG2 OR1F1 ATP8A2 ANKRD7 DUSP1 KCNB1 ERICH5 PCDH9 RABAC1 SUN3 ETS1 FST PLAAT1 BTG2 RGS9BP SLC20A2 NOS2 SLC34A1 CAB39L ZDHHC22 SEL1L ISLR2 EOMES HOXC12 TRIM72 CD81 ZNF804B SNTG2 GPRASP1 KCNK9 SH3GL1 KCNIP2 NCR2 PAPOLB NOS1 RASA2 POLR2D SFRP1 BRME1 MN1 CFAP95 SPART ST8SIA5 PSD HAND1 DLG2 NKD1 ZIC1 SH3GL2 TMEM25 WAPL BCAS4 LRP5 PDE8B RELN LIFR HPSE2 EYA4 PRDM14 CHRNB2 TSPYL2 ZC3H18 EHD1 FASTKD3 TNFSF11 NRXN2 SH3GL3 FAM120A ARMH4 IL20RA PARP12 CBLN2 KCNG2 NFIX DHFR VAPA OLIG1 CPAMD8 ANKRD18B CALCA NETO1 ZZZ3 ZNF648 FZD10 DLX5 ATP6V1B1 MEOX2 OPCML RHOB RBFOX1 CAMK2B PPP1R3C IFT27 PRRT1 ACTG1 UTP23 TMEM26 SH3PXD2A PCDHA8 HINT1 NRG1 DSCAML1 NKX2-1 NKD2 RYR2 OAT FGF9 PXDNL ATP6V0A2 NDRG2 RTP1 ASCL1 TRIM29 RMDN2 SSBP3 IFFO1 OSR2 QPCT DAP SGCG UBXN10 MYT1L GLCCI1 COL18A1 CIBAR2 INPP5A GNAL LINGO1 BCL2L11 PCSK2 GRID2 KCNB2 ZCWPW2 SOCS5 PFN2 ZNF184 ACAD8 RB1 KIF23 HHIP IRS4 WNT16 ZNF570 IPO7 NPAS3 BBC3 CCBE1 AVPR1A CYLD SDK1 NODAL PRKRIP1 PHF21B HDAC4 UCHL1 HS3ST4 ADCY2 SLC44A5 POLD1 MKLN1 KCNH2 TBC1D31 TSPEAR PNMA3 SUSD3 IDE KLF9 CCNA1 KLHL1 NLGN4X NOVA1 TTC9B CELSR1 PIEZO2 SYNM MSRB2 TBX4 GATD3 DHCR24 COL4A2 PTPRS COQ8A TMEM132E B3GAT1 BCL2 ADAMTSL5 ZNF775 SACK1C ZNF329 RXRA HS3ST5 ELOVL7 ADCK5 FOXB1 PARD6B CFAP46 RGS7BP IGFBPL1 NPPC CTBP2 ARID5A NKX3-1 GATA2 SLC6A11 FREM2 XYLT1 HMX2 DLK1 SYT9 GDA GPT2 PHACTR1 AKR1B1 RARA RCBTB2 IRX4 CDC37 RGS7 WIPI2 U2AF2 ITM2C RSPH14 RNF144A OTOP2 SUB1 APBA2 NCOA1 SLC5A6 ONECUT1 FOXD1 CTNNA2 OXTR DOK6 ESRRB SECTM1 CNR1 PRRX1 TBXAS1 CNTFR MPHOSPH9 GPR157 NACC2 CORO2B GABRA2 ADAM23 URM1 ERG C10orf67 GRK2 ALDH1A3 CENATAC EFCC1 MSC ADAM12 ZIC5 HCK SH3YL1 ST8SIA4 CDH2 DORIP1 ADAMTS7 SHE EN1 SURF4 SPRN PAX5 UST PRR5 CYGB PRTG ASCL2 NR2F2 TRAF1 MAP3K14 COPZ1 VWC2 CHRM1 PTF1A SSTR2 UACA LTB4R2 MC5R SOX2 DUXA PAX6 MAD1L1 TTC17 CHGA TSC22D1 SLCO4A1 ZC3H3 POMC ARL6 CHORDC1 DMRT3 SLC9A2 CRLF1 MPPED1 NEGR1 TMEM168 PCGF2 TPCN2 ADRM1 MGMT TOX2 PIP5K1A RIPK4 ARHGEF7 NPHP4 LRFN5 ZEB2 WWTR1 CIT SEC61B FGF18 MRPL23 RPS6KA3 DYSF PURB PDX1 AFG3L2 CLXN SP7 F3 PDE1B GTF2B ZMYM6 FOXG1 WDR5 PKNOX2 AKR7L RARRES2 RASSF5 SIX2 TWIST1 SQOR EMX2 NR1H3 IQCF2 ZNF256 OXR1 SYT10 SLC32A1 IRX6 KPRP ASB13 VSX2 TDRP NDRG1 XKR6 POTEA CADM3 SEMA3D LRP11 C1QL4 YIPF4 DNAAF11 RHBDL3 SOX17 KL AMFR TOMM20L ADAMTS1 BST2 PARD3 CA10 KCNC2 KLF4 TMEFF1 HSF4 SIX3 CCDC102A SPOCK1 MRTFB ENAH CSMD3 PACRG PDXK ZBTB46 GSC ASB3 TMEM37 NR5A2 AJAP1 LPL LRRC7 AIFM2 SMIM43 THBS1 PREX2 MADD COLEC12 ZNF33B HOXD13 KLF6 OLIG2 TREX2 CARD11 ADGRL2 CALCR STOX2 HERC2 RTL8C RTN2 HOXA3 HOXA4 GLI2 PEX12 SLC22A3 PPP1R14A RALBP1 FBN2 BHLHE40 TCEAL4 DGCR6L CLIP4 ABLIM1 GPC1 DNAH11 NPBWR2 GPR101 SHH TLE1 MUC17 POMT1 MAN2B2 SOX11 ENO1 TMEM243 LZTS1 RHOG EML5 KRT1 EMC8 CHRM2 ZIC4 VASH1 PYY HOXA6 CELF4 ASXL1 WDR17 ATP8A1 ABHD5 PAPOLA GALC CELF5 TMEM255B STEAP2 BDNF FAM78A UPF2 RRAGC CIB1 NSUN3 KCTD1 ZCCHC12 ZNF385D NAPEPLD PDE10A POU4F1 EIF3H TBX2 COXFA4L2 IRF4 DPYD FOXL1 RNF32 PRR16 FOSL1 LOXL3 PNCK MYH11 HHAT CNTNAP2 MTMR7 EPHX4 MYOM2 JAM3 TAFA2 CKM KLF5 ROR2 ARHGAP45 KCNA1 HRH3 SNTG1 UNC5D ELL2 ZNF34 IRF8 DLL1 TNKS ATP5PD SOX1 DNAJC12 PRDM13 ADAM33 RBPJL ALX4 CAPN12 PARP8 NXPH4 GATA3 ADARB1 DZIP1 OTX2 MYO3A YTHDF1 VSTM2L SLC6A4 CTNND2 DIPK1B CCDC106 DCTN2 ZDHHC9 MIDEAS MOCOS CACNG2 HBM THSD4 AP3B1 ZNF582 PRDM8 NFIL3 NR4A3 PCDH19 APBB1 OSTM1 GABRG3 UTP15 NXPH2 BPNT2 HOXA5 SLC18A2 CKS2 SFSWAP INAVA KHDRBS3 FOXA1 TBX6 CBARP NTN4 NOTCH1 FBXL14 PITRM1 LAMP5 DACH2 KCNC3 RUNDC3A GMPPA FGF14 PROK2 ARHGEF25 MOXD1 PGLYRP2 TSPOAP1 CTDP1 DMWD ANXA4 CDH4 FGF13 GFRA1 PLEKHA7 RFC3 PRICKLE1 TTLL1 CPLX4 MFRP HOXD10 SEMA3C CTIF NUMA1 HAUS8 ATP9B ZHX2 SYT1 SHOX2 LRRC23 ST7 FGFR1 BARHL1 PEAK3 PLAUR ZPBP GPC6 ARHGEF12 JPH2 ID1 CSMD1 TSPAN15 AJUBA ATP5MJ ANKS1B PIP4K2A GPC3 SLITRK2 ECH1 CACNG6 NRCAM MRPS9 FUT4 CNTN4 GATA4 ZFHX4 CLSTN2 GAD1 DYRK1A CTHRC1 ZFP41 DPYSL5 PAPSS2 TRAPPC9 GRM1 PCDHGC3 DBNDD2 FLI1 CYP7B1 HRH2 SYT7 BMP3 MDGA1 RFX4 FBXL16 HERPUD2 JAM2 METAP1D SPATC1 SLC1A2 MACF1 MACROH2A1 DYNC1H1 GABRQ CALN1 FANK1 ZFHX3 CHST12 TBX1 ADGRL3 KIF5B SPATA19 MUC4 TPD52 PLXNA4 HOOK2 SCN5A GYPC FAN1 TH JAKMIP3 MMP16 GRIK2 KCND3 BRMS1L PDGFB ARHGEF4 ARL4A FGF17 HOXD12 ATP11A HS3ST2 CPOX DGKK NR3C1 ARPC1B HECW2 SEMA7A TLX1 MRPL16 BHLHE23 GPBAR1 UNG ELOVL2 STAC2 PDE1C LHFPL6 PCDH7 PRDM2 ANXA11 BSN CDK5R2 SGPP2 DYNLT1 HTR2C RORA RBM4B TSPAN32 UNC5CL AKAP8 GALNT13 DPP6 HK3 SLC22A17 ELOVL4 NFATC2 CNKSR2 HCN4 NRK PTPRA TRPA1 NHERF2 KSR1 NEXMIF RRAGD RAB37 PERP TRIP4 KIF16B CLDN10 KCNC1 IQCE SNRPF NFKBIA SCUBE1 RNF130 CADM4 FLRT2 RNF6 PGCKA1 KIZ ALG10 CUL4A MACROD2 MRPL57 TMCC3 PDE4C AR ZNF365 SPATA16 SLC6A1 RPP25 PALM2AKAP2 TENT5C HCN2 CFAP206 SELENOW IKZF1 NR2F1 DNAJA4 INSRR COL12A1 UHRF1 ZXDC MATK WNT11 YPEL5 COL23A1 MEST MTURN SEC23B GPR4 LONRF2 PAX9 SPATS2L PRKCG NOD1 PRDM9 NHEJ1 TMEM183A FRMD4A SLITRK3 LCLAT1 SPATA17 NDN SYNDIG1 TBX5 TRIM8 FUT9 TMEM39A MPPED2 ZNF415 CDX2 ENTPD4 DNAJB1 GNS AMPH TRIM56 SERPINB8 PDCD6 HIBADH RAB6C REPS2 SOX18 EXOC3L4 E2F8 MB21D2 GFPT1 PAPPA PTPRZ1 ALKAL1 TP73 ZNF638 ALOXE3 ROPN1L FXR1 PPFIA2 MAGI2 ZIC3 CLEC11A GRIN2A MRPS25 SLC35F1 ERCC6L2 CYP26C1 GRID1 CACNA1A NRXN1 SLC8A1 CNIH3 WNT3A AFF3 DAB1 SHF GLTP PRMT8 SERGEF C14orf132 KCNT1 PLAU ACADS GFI1 DRC8 SLC37A1 DIO3 ISL1 HOXA11 HOXD8 IRX5 ADRA2C TBXT ZNF91 KMT5B DUSP9 CLMB CNTNAP5 BASP1 AKT3 DCAF12L1 GATM GSX1 GNAO1 ISL2 SHTN1 CALCB NSUN5 TMEM158 NKAP PJA1 SLC8A3 AGA DMBX1 FRG1 FOXF2 ZSCAN2 PTCH1 PRKCA FOXC2 FLT4 ARHGEF10 PCDH10 MLC1 ADAMTS2 GRIN1 SORBS3 AMOTL1 CREB5 SLCO3A1 COL2A1 LEFTY1 PSMB1 BMP7 DNAJB6 IGF2 APLP1 AEN GAL3ST2 WNT6 CYP26B1 BANP TSPAN33 SEZ6L LZTS2 KCNK5 KCNIP3 SDC2 F10 NBEA UBAC1 FNDC1 ISG15 AFF2 URI1 CHD2 EXOC8 BARX1 GAK KLF12 C8orf33 EPS8L1 CCDC122 GABRB3 SMOC2 NTRK3 ISX BABAM2 UCHL3 OTP THRB CUX2 ADAMTS16 SOX3 AKAP10 HOXA2 ARHGAP20 ZIC2 C1orf174 PEPD LAMC3 DLC1 KIF1B PTPRN2 RBMS1 ATRN SCOC ZNF385B BRSK2 TOB2 LMX1B MOV10L1 AIP TFAP2C ANKRD55 GALNT9 DCLK1 SPMIP4 MAGEB3 SNAP25 LBR KAZALD1 CBLN1 ARHGEF1 PPFIBP2 TMEM14A REEP4 ADGRB2 HS6ST3 LAMP3 RGMA ERICH1 CHST11 MST1R HAND2 TUBB6 AGAP2 ALX3 PPP2CB ZSCAN18 B4GALNT4 FEZF1 LRRC4C SLITRK4 IGF1R GNPNAT1 MYC TRIM71 ZNF165 GPR26 TGFB1 KCTD5 DAGLA CLDN9 DDI1 LSP1 FOXF1 SCRN1 CACNA2D3 MSL3 HTRA1 AGPAT3 TPGS1 ZNF350 LHX5 LIME1 KCNK12 SIM2 SF3A2 EBI3 PLEK2 ZDHHC2 BARHL2 FIGN SALL2 HTR4 SEMA5B TTYH2 HOXA7 HBEGF BFSP2 ESX1 EN2 TOMM7 UNC5A VANGL2 CFAP299 CEBPA GRIA3 NTF3 C1QL2 PMEPA1 GJA10 ADCY9 LRP12 PAX7 SHANK1 VAMP1 CPEB2 ADORA2A WDR27 KCNH3 ANXA2 SETBP1 PBX1 PRSS2 PRDM16 VRK1

Column: 1752-0509-5-35-S4.XLS-MERGED_LIST_OF_CANDIDATE_GENES-A_Boolean-based_systems_biology_approach_to_predict_novel_genes_associated_with_cancer_Application_to_colorectal_cancer
Caption: Table 2 lists the top 20 candidate genes and Additional File **4**  Additional file 4The list of genes ranked by guilt-by-association algorithm. The list comprises of 138 ranked list of candidate genes  Click here for file
Genes (132): MMP1 MEIS1 COL4A1 EPHB3 SERPINA3 CA4 THBS2 GUCA2B CXCL12 PMP22 ST3GAL1 NOTCH3 SERPINF1 SPIB MME HES6 PALM TFPI ITPR1 CXCL10 C4BPB DCN EDN3 CCN2 LATS2 PLAU RFTN1 VNN1 TPH1 CCL13 BCHE CCL21 GHR RASGRP3 CLIC4 PECAM1 ENAM CRIP2 CDH2 THBS1 ADAMTS1 MS4A1 MEF2C CNN1 AZGP1 BMX PCDH7 CALCRL CCL11 SOX2 ZIC2 BTK REG3A OSM SELE IL6 C1S GAD1 DUSP1 CFH CXCL8 DPEP1 CXCL5 SLIT2 PPP1R14A APOA2 FGF9 FABP4 SPP1 GDF15 RDX PI15 CLEC3B PAPPA PRNP C5AR1 ENTPD2 SLCO4A1 SLC4A4 GUCA2A FXYD1 IGFBP5 COL5A2 SPARC ASPN GCG LOX LCN2 CXCL11 PTGDS SERPINE1 GAL S100A9 SNAP25 PYY MEP1A VWF PRKAA2 CCL2 WWTR1 MFAP2 COL5A1 CEL ITGA4 REG1A SERPING1 PPBP EPB41L3 CXCL1 CD52 SEMG1 CHGB PCOLCE KLKB1 LUM GJA1 LTF TAGLN COL15A1 MMP7 CDH5 C3 AICDA CHGA CALD1 SCNN1G TFAP2C CXCL9 TDO2 CCL8 RGS4 KRT7

Column: 1752-0509-5-35.nxml--Candidate_Genes
Caption: Table **2**  The top candidates identified by the GBA algorithm (genes with similar functional attributes are clustered together)GUCA2BMMP1PAPPAPYYREG1AMEF2CSOX2SPIBWWTR1ZIC2CDK8EPHB3ROR2NPR1TRIB3TRPM6GCGREG3ASERPING1SLC4A4
Genes (20): SERPING1 ROR2 SLC4A4 TRPM6 PAPPA GCG TRIB3 REG3A MMP1 MEF2C SPIB REG1A CDK8 ZIC2 GUCA2B PYY SOX2 WWTR1 EPHB3 NPR1
